Paper: PMC13663643
Gene lists read by software from the paper's tables and supplementary files (Rummagene). Names were converted to human gene symbols, whatever the organism studied; row order is not kept.

Column: v1.xml-Table_I-Gene
Genes (5): FAM241A, HLX, NR2F2, OSR1, PITX2
